Paper: PMC5395939
Source: Rummagene, which extracts columns of genes from supplementary tables. Genes are given as human symbols even where the study used another organism, and not in the table's order.

Column: 13046_2017_523_MOESM4_ESM.xlsx-List1-Supplementary_Table_S4_Identified_SNPs_in_amplified_region_including_whole_promoters_of_19_selected_genes_in_the_cohort_of_83_CML_patients
Caption: the promoter sequences and/or in the distance from the transcription start site (Additional file **4**)  Identified SNPs in amplified region including whole promoters of 19 selected genes in the cohort of 83 CML patients. (XLSX 20 kb)
Genes (19): SLC22A4 SLC28A1 ABCG5 ABCB1 SLC22A8 ABCC5 SLC22A2 SLC22A5 SLC28A2 ABCB11 SLC29A3 SLCO1A2 SLC28A3 SLC47A2 SLC22A7 SLC22A1 SLC29A2 SLC47A1 SLC22A3
